Paper: PMC5787244
Source: Rummagene, which extracts columns of genes from supplementary tables. Genes are given as human symbols even where the study used another organism, and not in the table's order.

Column: 13229_2018_191_MOESM1_ESM.xlsx-FOXO1_GSEA_txt-PROBE
Caption: for each cDNA synthesis reaction using the Transcriptor First Strand cDNA Synthesis Kit (Roche, 043790**1**)  Complete GSEA analysis for all samples and FOXO1 and functional enrichment analysis of ASD brain vs Dup15q DPSC neurons. S9 is a table of primers used for qRT-PCR. (XLSX 68 kb)
Genes (220): ZNF711 CADM1 HLX HOXA1 MDGA1 HBP1 SH3RF1 NDRG1 SH3GL3 PPM1B SIN3A LHX9 PI4K2A EHD1 DTNA KDM6A AKT2 BRD8 GCNT2 KIF20A LEMD1 PAK1 ZC3H11D TMPRSS15 PHOX2B CHD2 STX6 GNAS FOSL2 GFI1B ARID4A DDX46 TRIM8 IKZF4 PIK3IP1 OSBPL5 OTUD7B CIRSR GRB7 TRERF1 HNF1A FOXP2 THBS3 ETV5 YTHDC1 RASD1 LMO4 HOXB8 MAP4K5 ABCA6 SELENOP CFL2 HOXA10 TBCC C1QTNF3 STK35 MAFF CACNA2D1 NTN1 SCRN3 SERINC3 FGF10 NUB1 NR2F1 LIMK2 PHF21A MAPK10 FOXG1 PTGR3 WBP2NL ASXL1 SNCAIP FGF9 KCNA1 NFIX ITGB8 THRA UTY PTS CD109 DDIT4 PITX2 GNAO1 TNRC6A H3-3A TSC22D3 TCF7 STX16 JAG1 ID2 SMAD5 KRT85 JPH3 ROGDI CDKN1A IL6ST KLF9 ROR1 TMEM71 XPO7 CFAP161 CLPX MEIS2 TBC1D17 CLC DHRS3 PCDH18 SIAH3 PURA WNT2B PTMS SATB2 PTCH1 SREK1 RAD21 DDX5 LAMC2 TGFB3 LIFR PSEN1 CAMK2G EZH1 SLC38A3 GRAP2 NRG1 HEBP2 TRIM63 SERTAD4 PROX1 HR CLSTN1 KLF12 DNAJB12 RASD2 DENND2B ZMAT4 POU2F1 STOML3 INSIG1 NFIB EML1 MLLT6 EN2 DBNDD2 LTAP1 TBX4 SH2D4A MDK RSF1 HNRNPA0 NAA15 FOXO1 LIX1L MTX1 ETV1 ART3 PNPLA2 SLU7 SEMA6D VSIG2 BMP2 SRSF1 MOBP TSHZ3 TFAP4 TEK PLAG1 TSPAN13 NKX2-2 NEDD4 CSRNP3 FRY NR1D1 EPHB2 CHCHD7 TSSK2 CNNM3 MRGPRF CEP95 HSH2D EIF4EBP2 TCF15 MITF IRX4 CREBL2 PELI2 SALL3 HOXA2 MBTPS1 CCDC89 PRDM1 PDGFA FSTL1 NDUFA5 RORA DLL1 TXNDC12 EIF4G1 CLIP2 RBM39 SQSTM1 DIXDC1 ANKRD28 PIK3C2A ERG PITPNC1 TET2 SLC25A39 KCNJ16 ULK1 FOXN3 TBL1X AKT1S1 HOXA11 MMP13 CSNK1G3 ASTN1 CDKN1C SLC10A7 IL1RAPL1

Column: 13229_2018_191_MOESM1_ESM.xlsx-FOXO1_GSEA_txt-GENE_SYMBOL
Genes (196): OSBPL5 CREBL2 PROX1 SNCAIP DBNDD2 LHX9 SMAD5 GCNT2 DNAJB12 SQSTM1 MTX1 ETV1 TNRC6A INSIG1 TSPAN13 MAPK10 ULK1 TBL1X MAFF FOXP2 C1QTNF3 HOXA11 PPM1B GRB7 TEK RAD21 HR FSTL1 RASD1 GRAP2 ID2 RASD2 LIFR FGF9 PNPLA2 ANKRD28 ZNF711 SELENOP ARID4A LAMC2 BMP2 EPHB2 ART3 MRGPRF CSNK1G3 MEIS2 LIX1L SLC38A3 NDUFA5 ETV5 PTCH1 FGF10 SH3RF1 FOSL2 NKX2-2 CLC KIF20A KRT85 SERTAD4 SCRN3 TSHZ3 HOXB8 PHOX2B OTUD7B ERG TSSK2 SH2D4A TSC22D3 MAP4K5 JPH3 HSH2D EHD1 MDK NTN1 THRA NRG1 TBCC YTHDC1 HBP1 IRX4 ABCA6 TXNDC12 PCDH18 PTGR3 PLAG1 SERINC3 SLC25A39 NUB1 GNAO1 TCF15 SEMA6D ITGB8 PSEN1 NDRG1 RBM39 DDIT4 HOXA2 PAK1 ASTN1 DLL1 MOBP STX16 GFI1B IL6ST DTNA ROR1 CDKN1A ASXL1 MLLT6 PURA LMO4 KCNA1 CAMK2G RORA EIF4EBP2 THBS3 STOML3 DDX5 TFAP4 JAG1 UTY PRDM1 BRD8 CDKN1C GNAS EN2 PIK3C2A ROGDI MDGA1 POU2F1 NFIB WBP2NL TGFB3 VSIG2 IL1RAPL1 PELI2 CFL2 SATB2 IKZF4 DDX46 NR1D1 CCDC89 CLSTN1 SH3GL3 TBX4 PTMS HOXA1 KCNJ16 PDGFA NEDD4 PITX2 H3-3A DENND2B DHRS3 XPO7 LIMK2 TMEM71 AKT1S1 CNNM3 SALL3 HOXA10 LEMD1 KLF9 TRIM63 TCF7 EML1 PTS PITPNC1 DIXDC1 KLF12 EIF4G1 HEBP2 TRIM8 FRY AKT2 EZH1 MBTPS1 RSF1 NR2F1 SIN3A STX6 PHF21A CHD2 STK35 ZMAT4 CLPX SLU7 WNT2B TRERF1 CHCHD7 MITF CACNA2D1 TBC1D17 CD109 NFIX MMP13

Column: 13229_2018_191_MOESM1_ESM.xlsx-qRT-PCR_Primers-Gene
Genes (11): ERG EPHB2 EN2 GAPDH FOXP4 FOXP2 FOXO1 PAX3 SFRP4 THRA RORA

Column: 13229_2018_Article_191.nxml--Genes
Caption: region. Several genes followed this trend of copy number vs gene expression within the BP**2**  Jonckheere trend test for correlation between copy number and gene expressionp valueTUBGCP5NIPA1CYFIP1NIPA2NDNUBE3AATP10AGABRB3GABRG3HERC2APBA2NDNL2TJP1MTMR10CHRNA7GREM1
Genes (16): HERC2 GREM1 NDN TUBGCP5 NIPA1 UBE3A ATP10A TJP1 CYFIP1 CHRNA7 NSMCE3 APBA2 MTMR10 GABRB3 NIPA2 GABRG3
